Paper: PMC3502694
Gene lists read by software from the paper's tables and supplementary files (Rummagene). Names were converted to human gene symbols, whatever the organism studied; row order is not kept.

Column: v1.xml-Table_2-Gene_Symbol
Genes (40): ALDH2 ALOX5 C4A C5orf15 CD86 CFDP1 CHI3L1 CPNE3 CPVL CSDE1 CUX1 DOCK8 ENAH ERCC5 FCER1G IARS1 IFI16 IGSF6 ITGB2 LAPTM5 LAT2 LGALS9C LPCAT2 MAGI2 MYO5A PLPPR4 PPP3CA PTPRC RAB8B RAPGEF4 RBM33 RNASET2 SAMHD1 SAMSN1 SCIN SERPINA3 TLN1 UHRF2 VTI1A ZMYND8

Column: v1.xml-Table_3-Gene_Symbol
Genes (25): ADGRV1 ADORA3 CEP192 CIT CPNE3 DGKI DMTN EPRS1 FBXO44 HSPA4 KCNK2 KIAA0319L MTCL3 MYT1L NME7 PSD3 PSMA5 RABEP1 RGPD6 RXFP2 SEC31A SLC4A1AP STXBP2 TNKS2 VWA3A

Column: v1.xml-Table_4-Gene_Symbol
Genes (297): ABAT ABCD4 ACLY ACOT2 ACSL4 ACSL5 ADAM9 ADAR ADORA3 AEBP1 AGFG1 AKR1E2 ALDH3A2 ALDOA ALOX5 ANGEL2 ANXA6 AP2A1 APBB1IP APOC2 APOL1 AQP1 ARHGAP26 ARID1A ARPC1B ARX ATP13A2 ATP4A ATP6V0E1 ATP9A AVPR2 B4GALT1 BAIAP3 BAX BEX4 BIRC6 BRD7 BSG BTF3 C12orf56 C1QC C3 C9orf78 CAMTA2 CCDC90B CCN4 CCR10 CD247 CD37 CD4 CD53 CD68 CDC42BPA CDH5 CEMP1 CEP192 CHAF1B CHI3L1 CHST15 CIT CKMT1A CKS2 CLSPN CMTM4 COBLL1 COL6A2 CPNE3 CPSF3 CPVL CRHR1 CSF1 CTPS1 CTSD CWH43 CXCL16 CYBB CYFIP1 CYTL1 DCLK1 DDRGK1 DDX5 DIAPH1 DMAC2 DNAJC11 DNAJC9 DPF1 DPY19L4 ECSIT EEF1A2 EFNA5 ELAPOR2 ELK1 ELMOD3 ENTPD1 EPB41 EPRS1 ERBB4 ERCC8 ETF1 FAM111B FAM50B FCGBP FGR FLII FOLR3 FOXD4L6 FYB1 GABARAPL2 GCN1 GFM2 GFOD1 GID8 GLRX3 GMDS GNPTAB GPR179 GRK1 GSTM1 HDDC2 HECW2 HLA-E HNRNPAB HS6ST2 HSD17B4 HSPA4 IARS1 IFITM2 IGSF6 IL17RA IL1B IRF8 ITGA8 ITGAV ITGB2 JAKMIP2 JTB KCNG2 KCNH3 KDM5B KLHL5 KLHL7 KPNA2 LAPTM5 LAT LAT2 LGALS9B LGALS9C LGMN LHFPL2 LIPA LPAR5 LST1 MCM6 ME3 MKLN1 MLC1 MORC2 MPC2 MPHOSPH9 MPIG6B MROH7 MS4A7 MTSS1 MYO18A NACA NCF4 NCKAP1L NDUFS1 NME7 NPTXR NR1D2 NR4A1 NUDT9 OAS2 OCRL OSBP PAF1 PARP14 PASK PCMTD1 PDCD11 PDGFD PDIA2 PEX10 PHKG2 PLA1A PLVAP PLXNB1 PNKP PNPLA8 POLM POLR3E POM121 PPHLN1 PPM1D PPP2R2A PPP2R5B PRG2 PRRG4 PSD3 PTBP2 PTGS1 PTPRE PWP2 QSOX1 RAPGEF4 RBAK RBM12B RBM33 REL RGPD1 RHOV RNASET2 RNF7 RPGR RPL13A RPL9 RPS28 RRAGD RRP1B RTKN2 RUNX1T1 RYR2 S100A11 SAFB2 SAMHD1 SBF2 SCAMP2 SCIN SDCBP SEC13 SECISBP2L SERPINA1 SIK1 SIRAL2 SLC18A2 SLC1A1 SLC25A3 SLC25A46 SLC30A10 SLC6A18 SLC9A6 SLC9D1 SMARCA1 SMOX SPPL2B SPTLC1 SREBF1 SSH2 ST6GAL1 STK32A STXBP2 SUGT1 SYK SYNPO TBC1D21 TBXAS1 TCIRG1 TGFBR1 THADA TIMMDC1 TM2D2 TMC3 TNPO1 TNS1 TPD52L1 TRIM22 TRPC4 TRPM3 TSPAN7 TSPY1 TYROBP UGGT1 UHRF2 ULK4 UROD USP18 UTP4 VAPB WDR74 WHR1 ZBTB49 ZBTB8B ZC3H14 ZCCHC2 ZDHHC16 ZDHHC17 ZFP82 ZMYND8 ZNF341 ZNF382 ZNF483 ZNF540 ZNF827 ZNF852 ZPLD1 ZWINT
